Paper: PMC3477496
Source: Rummagene, which extracts columns of genes from supplementary tables. Genes are given as human symbols even where the study used another organism, and not in the table's order.

Column: v1.xml-Table_2-Gene_symbol
Genes (25): ADAMTS12 AGO2 ASTN2 BMP6 C7 CFAP299 CNTNAP2 COL6A3 DNAH9 DSCAM ENOX1 GABRG3 HHAT LHFPL3 MYO16 NECAB1 NELL1 NELL2 NPAS3 NRG3 PTPRT SLC8A3 TTC28 TUSC3 VWC2L
